Paper: PMC12221223 (part 2 of 2)
Source: Rummagene, which extracts columns of genes from supplementary tables. Genes are given as human symbols even where the study used another organism, and not in the table's order.

Column: can-24-3904_table_s3_suppst3.xlsx-dge_Atac-Unnamed_10
Genes (1826): AARD, AASDHPPT, AASS, ABCA1, ABCA12, ABCB1, ABCC2, ABCC4, ABCG5, ABLIM1, ABLIM2, ABRA, ABRAXAS2, ABTB3, ACAA2, ACBD6, ACKR3, ACSL3, ACSL6, ACTA2, ACTG1, ACTN2, ACTR2, ACTR3, ACTR3B, ACTRT3, ACVR1, ACYP2, ADAM28, ADAMTS1, ADAMTS12, ADAMTS16, ADAMTS17, ADAMTS19, ADAMTS2, ADAMTS20, ADAMTS8, ADAMTSL1, ADARB2, ADAT2, ADCK1, ADCY2, ADCY8, ADD3, ADGRB3, ADGRD1, ADGRG4, ADGRG6, ADGRL4, ADGRV1, ADK, ADRA1A, ADRA1B, ADRA2A, AEBP2, AFF2, AFG2A, AGBL4, AGMO, AGPAT4, AGPAT5, AGR3, AGRN, AGTPBP1, AGTR2, AJAP1, AK4, AK5, AKAP12, AKAP6, AKR1B15, AKR1D1, AKR1E2, ALCAM, ALDH1A1, ALDH7A1, ALDH8A1, ALK, ALKBH8, ALOX5, ALPK2, AMBRA1, AMER1, AMER3, AMPH, ANAPC13, ANGPT1, ANGPTL5, ANK2, ANK3, ANKH, ANKMY2, ANKRD44, ANKRD46, ANLN, ANO2, ANOS1, ANP32B, ANTXR2, ANXA1, ANXA10, ANXA11, ANXA13, ANXA2, ANXA2R, AP1S3, AP3S1, APAF1, APC, APLF, APP, AQP4, AQR, AR, ARFIP1, ARHGAP1, ARHGAP15, ARHGAP18, ARHGAP19, ARHGAP21, ARHGAP26, ARHGAP29, ARHGAP44, ARHGEF4, ARID1B, ARL4C, ARMC1, ARMH4, ARNT2, ARSI, ART4, ASAP1, ASB1, ASB2, ASCL1, ASF1A, ASTN1, ASTN2, ASZ1, ATAD1, ATAD2B, ATE1, ATG14, ATG5, ATP10B, ATP13A5, ATP1B4, ATP23, ATP2B2, ATP5F1A, ATP5PD, ATP6V0A2, ATP6V1H, ATP9B, ATRNL1, ATXN1, ATXN7L3B, AUH, AURKAIP1, AWAT2, AZIN1, B3GALNT2, B3GALT1, B3GALT6, BAALC, BACH1, BAG3, BARD1, BARX2, BBS10, BBS9, BCAP29, BCAT1, BCCIP, BCL2, BCLAF1, BEND6, BICC1, BICD2, BID, BLID, BLK, BMP2, BMP3, BMP4, BNC1, BNIP3, BOD1L2, BORCS6, BPNT2, BPTF, BRMS1L, BRWD3, BTBD16, BTBD3, BTG1, BZW2, C10orf105, C10orf90, C11orf58, C11orf87, C11orf91, C14orf132, C2CD5, C2orf69, C3orf38, C4BPA, C7, CA10, CA8, CAB39, CACNA2D1, CACNA2D3, CADM1, CADPS, CALCB, CALCRL, CALM1, CALN1, CAMK1D, CAMK4, CAMKMT, CAPS2, CAPSL, CARMIL1, CASD1, CASP12, CASP7, CATSPERB, CAVIN2, CAVIN3, CAVIN4, CBFB, CBLL2, CBLN1, CCDC150, CCDC170, CCDC25, CCDC28A, CCDC3, CCDC42, CCDC47, CCDC59, CCDC60, CCDC90B, CCER1, CCL2, CCL22, CCL28, CCL8, CCNB3, CCNL1, CD109, CD180, CD276, CD28, CD36, CD3D, CD44, CD83, CD9, CDC5L, CDC7, CDCA2, CDH10, CDH2, CDH20, CDH5, CDH6, CDHR3, CDK14, CDK17, CDK5RAP2, CDK6, CDKAL1, CDKN2A, CDKN2B, CDNF, CDO1, CDON, CDYL, CELF2, CENPW, CEP112, CEP120, CEP128, CEP164, CEP170, CEP290, CERS6, CETN3, CFAP46, CFTR, CHCHD4, CHD1, CHD7, CHGA, CHIC1, CHL1, CHN1, CHODL, CHRDL1, CHRM2, CHRNA1, CIBAR2, CIMAP2, CISD1, CLDN10, CLDN12, CLDN22, CLDN24, CLHC1, CLIC4, CLINT1, CLIP4, CLMP, CLN8, CLNK, CLRN1, CLRN2, CLSTN1, CLXN, CMIP, CMPK2, CNKSR3, CNOT12, CNTLN, CNTN1, CNTN3, CNTN4, COBL, COBLL1, COL11A1, COL14A1, COL15A1, COL22A1, COL3A1, COL4A2, COL4A6, COL5A2, COMMD10, COPS5, CORIN, COTL1, COX10, COX16, COX18, COX7B2, COX7C, CPA6, CPE, CPEB2, CPED1, CPNE3, CPNE4, CPO, CPS1, CPSF7, CPTP, CPXCR1, CRB1, CRB2, CRH, CRIM1, CRISPLD1, CROT, CSRNP3, CSTF2T, CSTF3, CTAGE9, CTBP2, CTDNEP1, CTNND2, CTSD, CTSO, CTTNBP2, CTXN3, CUX1, CWC22, CXCL11, CXCL12, CXCR4, CXXC5, CYB561, CYB5D2, CYLC2, CYP4A11, CYP51A1, CYP7A1, CYP7B1, CYRIB, CYTIP, DAB2, DACH2, DACT1, DAPK1, DAPL1, DAPP1, DARS1, DBF4, DCHS2, DCLK2, DCP2, DCTD, DDIAS, DDX19A, DDX42, DEFB112, DEFB121, DENND1B, DENND2B, DENND5B, DEPDC1, DEPDC1B, DEPTOR, DESI2, DGKB, DGKI, DIAPH2, DIPK1A, DIRAS2, DKK1, DLC1, DLGAP5, DLX6, DMAC1, DMRT3, DMRTB1, DMXL1, DNAH9, DNAJC1, DNAJC10, DNER, DOCK1, DOCK10, DOCK4, DOCK8, DOP1A, DPH6, DPY19L2, DPYS, DRD5, DRGX, DSC1, DSG4, DTHD1, DTWD2, DUSP10, DUSP16, DUSP5, DUSP6, DUT, DYNC1I1, DYNLT3, DYTN, E2F7, EBF1, ECM2, ECPAS, EDEM1, EDIL3, EDN1, EDNRA, EFCAB7, EFEMP1, EFHB, EFNA5, EFNB2, EGFR, EHBP1, EIF3H, EIF4E, ELAPOR2, ELK3, ELL2, ELMO1, EMC2, EMC6, EMCN, EMD, EML1, EMP1, EMX2, ENO4, ENOPH1, ENPP3, EPB41L4A, EPC2, EPCAM, EPHA5, EPS15, ERBIN, ERGIC1, ERP44, ESAM, ESM1, ESR1, ETAA1, ETS2, EXO1, EXOC4, EXOSC9, EXT1, EYA4, F3, F9, FABP5, FAF1, FAM110B, FAM114A2, FAM124B, FAM13C, FAM167A, FAM170A, FAM171B, FAM174A, FAM174B, FAM193B, FAM3B, FAM3C, FAM3D, FAM50B, FAM9B, FAP, FAT1, FAT3, FAT4, FAXDC2, FBN2, FBXL15, FBXO15, FBXO31, FBXO32, FBXO4, FBXW7, FERMT1, FEZ2, FEZF1, FEZF2, FGF1, FGF10, FGF14, FGF6, FGF9, FGFR2, FGG, FH, FHL2, FIG4, FIGN, FKBP15, FMN2, FMNL2, FMR1NB, FN1, FNDC1, FNIP2, FOS, FOSL2, FOXB1, FOXC1, FOXD4L6, FOXF2, FOXL1, FOXM1, FOXP2, FOXQ1, FREM3, FRG2C, FRMD3, FRMD4A, FRRS1, FSHR, FSIP2, FTCDNL1, FTSJ3, FUCA2, FYN, FZD1, G6PC2, GABBR2, GABRB2, GABRB3, GABRG1, GABRG2, GABRP, GADD45A, GADD45G, GALNT10, GALNT13, GALNT15, GALNT17, GALNT4, GALNT7, GALNTL5, GALNTL6, GAP43, GARIN1A, GAS1, GAS7, GATAD2A, GC, GCC1, GCC2, GCG, GDAP1, GDF6, GEMIN6, GFM2, GFOD1, GFPT2, GFRA1, GFRA2, GGA3, GGH, GHR, GIMAP6, GIN1, GIPC2, GJA1, GK2, GKN1, GLDC, GLIS3, GLP2R, GLRX, GMDS, GNA13, GNAI1, GNAQ, GNRHR, GOLIM4, GP2, GPATCH2, GPBP1, GPC6, GPCPD1, GPD2, GPM6A, GPN1, GPR139, GPR158, GPR26, GPR37, GPR45, GPR65, GPR85, GPR88, GPX3, GRB14, GRHL2, GRIA1, GRIA2, GRIA4, GRIN2B, GRIN3A, GRK5, GRM1, GRM3, GSC, GSG1L, GTF2A1, GTF3C2, GULP1, HAND1, HAPLN1, HAPSTR1, HAS2, HAUS1, HAVCR1, HAVCR2, HBD, HCCS, HCN1, HDAC4, HDAC8, HDHD2, HDIP1, HDX, HECA, HECTD1, HECTD4, HECW2, HEY2, HGF, HHAT, HHEX, HHIP, HINT1, HIPK3, HIVEP2, HIVEP3, HLTF, HMCN1, HMGB4, HMHB1, HNMT, HNRNPD, HNRNPF, HOXA1, HOXD1, HOXD4, HRH2, HS1BP3, HS2ST1, HS3ST1, HS3ST3A1, HS3ST3B1, HS3ST4, HS6ST2, HSD17B12, HSF2BP, HSPB8, HTR1A, HTR1B, HTR1E, HTR1F, HTR5A, HUNK, HYDIN, IAH1, IBTK, ICA1, ICOS, IDO2, IFIH1, IFNG, IFT25, IGF1, IGF1R, IKZF1, IKZF2, IL12A, IL12B, IL15, IL17RA, IL20RB, IL33, IL36R, IL7, IL7R, IMMP2L, IMPA1, IMPG1, IMPG2, ING3, INPP4B, INSC, INSIG2, INSM1, INSR, INTU, IPCEF1, IPO11, IPO8, IQUB, IRF1, IRF6, IRX1, IRX2, ISL1, ITGA6, ITGAV, ITGB1, ITGB1BP1, ITGB2, ITGB8, ITM2A, IYD, JADE1, JAKMIP2, JMJD1C, JMJD4, JPH2, JPH3, KAZN, KBTBD2, KBTBD8, KCNB2, KCNC1, KCNC2, KCND2, KCNF1, KCNH2, KCNH5, KCNIP4, KCNJ3, KCNK1, KCNK10, KCNK18, KCNMB2, KCNMB4, KCNN2, KCNQ5, KCTD18, KDF1, KDM5C, KDR, KHDC1, KHDRBS2, KHDRBS3, KIAA1549, KIF14, KIF21A, KIF2B, KIF3C, KIF6, KITLG, KLF9, KLHL32, KLHL4, KLHL8, KLLN, KLRB1, KPNA2, KRTAP19-8, KSR2, KYNU, LACTB2, LAMP5, LARGE1, LARP1, LARS1, LATS2, LDB2, LDLRAD3, LEP, LGR4, LHFPL2, LHFPL3, LHFPL4, LHPP, LHX8, LHX9, LIX1, LMAN1, LMAN2, LMNB1, LMO4, LMOD2, LMX1A, LOX, LOXL4, LPAR3, LPAR4, LPCAT2, LPL, LPP, LRAT, LRBA, LRCH1, LRIG3, LRP12, LRP2, LRRC28, LRRC3B, LRRC4, LRRC40, LRRC53, LRRC66, LRRC70, LRRC8B, LRRC8C, LRRN1, LRRTM1, LRRTM3, LSM6, LSMEM1, LTBP1, LTBP2, LYZL1, MACIR, MACROH2A1, MAF, MAFB, MAGEC1, MAGEC2, MAGED2, MAGI1, MAGI2, MAGOHB, MAL2, MALRD1, MAMLD1, MAN1A2, MAN2A1, MANBA, MANEA, MAP1LC3B2, MAP2, MAP3K4, MAP3K5, MAP3K7, MAPK1IP1L, MAPRE2, MAX, MB21D2, MBD5, MBL2, MBLAC2, MC4R, MCMBP, MCTP1, MCTP2, MDFIC, MDGA2, ME2, MED10, MED15, MED30, MEF2C, MEGF9, MEI4, MEIS1, MEMO1, MET, METTL25, METTL2B, MFSD1, MFSD6L, MGAM, MGMT, MGST2, MIB1, MICU3, MID1IP1, MIGA1, MINDY3, MIPOL1, MIS18A, MLANA, MLXIP, MMP10, MMP16, MMP2, MNX1, MOB4, MOCS2, MON2, MORC1, MORN3, MOSPD1, MOXD1, MPLKIP, MPP7, MPPED2, MREG, MROH2B, MRPL13, MRPL15, MRPL46, MRPS30, MRPS9, MS4A13, MSANTD3, MSC, MSH3, MSRB2, MSRB3, MSX2, MTBP, MTCL2, MTERF1, MTMR1, MTMR12, MTPN, MTUS1, MTX2, MUC7, MXI1, MYBL1, MYC, MYH13, MYO10, MYO1B, MYO3B, MYO5B, MYO6, MYO9B, MYT1L, MZT1, NAB1, NACA2, NAP1L5, NAV3, NBPF6, NCAPD3, NCEH1, NCKAP1, NCOA2, NCOA7, NDST1, NDST3, NDUFA12, NDUFAF2, NDUFAF6, NDUFB4, NEBL, NECTIN3, NEDD1, NEDD4L, NEDD9, NEFM, NEK10, NEK6, NEURL1, NEUROD1, NFATC1, NFIA, NFKBIZ, NGF, NHSL1, NIF3L1, NINJ2, NIPAL4, NKAIN2, NKAIN3, NKX6-1, NLN, NLRP1, NMNAT3, NMRK1, NMUR2, NNMT, NNT, NOAZFP, NOC3L, NOC4L, NOCT, NOL4, NOS3, NOTCH2, NOX4, NOX5, NPAT, NPBWR1, NPFFR2, NPNT, NPR3, NPSR1, NPVF, NPY1R, NR2F2, NR3C1, NR3C2, NREP, NRG1, NRGN, NRIP1, NRK, NRN1, NRP1, NRP2, NSDHL, NSG2, NSMAF, NSMCE2, NSMCE3, NSUN2, NSUN6, NT5DC3, NT5E, NTF3, NTM, NTN4, NTNG1, NUAK1, NUDT4, NUDT9, NUF2, NUP133, NUP205, NUP35, NXN, NXPE2, NYAP2, OCA2, ODAM, ODF2L, OGFRL1, OLFM3, OPA1, OPHN1, OPRM1, OR10D3, OR14C36, OR1D5, OR2A7, OR2AK2, OR2F2, OR2K2, OR2L3, OR2T4, OR2W1, OR52K1, OR5H2, OR6V1, ORC4, OSBPL6, OSBPL8, OSR1, OSTF1, OTOGL, OTOR, OTUD6B, OXSR1, P2RX1, PABPC4, PABPC4L, PACRGL, PAG1, PAGE3, PAH, PAICS, PALM2AKAP2, PAM, PAPPA2, PAPSS1, PARD3B, PARM1, PARP8, PAWR, PAX3, PAX6, PBLD, PBOV1, PBX1, PCDH10, PCDHAC2, PCF11, PCGF1, PCLO, PCMT1, PCSK1, PCSK9, PCTP, PDCD10, PDCD6IP, PDE3A, PDE4B, PDE7A, PDE7B, PDGFC, PDGFD, PDLIM5, PDP1, PDSS1, PDSS2, PDZD2, PDZD7, PDZRN4, PEBP1, PEG10, PELI2, PELO, PERP, PGM5, PGRMC2, PHC3, PHF6, PHF8, PHGDH, PHKA1, PHKA2, PHLDA1, PHLPP1, PHTF2, PICALM, PID1, PIGN, PIK3C3, PIK3CG, PIK3R1, PIK3R6, PITPNC1, PIWIL2, PJA2, PKDCC, PKIA, PKIB, PLAC1, PLCXD3, PLCZ1, PLD5, PLEK2, PLEKHA5, PLEKHG1, PLEKHH2, PLEKHM3, PLIN2, PLK2, PLN, PLOD1, PLPP3, PLPP4, PLPPR4, PLSCR2, PLXDC2, PLXNA2, PLXNA4, PMAIP1, PMP22, PMS1, PNO1, POC1B, POFUT3, PON1, POT1, POU3F4, POU4F2, POU5F1B, POU5F2, PPARGC1A, PPDPFL, PPFIA2, PPIP5K2, PPM1H, PPM1L, PPP1R1C, PPP1R21, PPP1R3A, PPP2R2B, PPP2R5E, PPP3CA, PRDM14, PRDM2, PRDM9, PREX1, PREX2, PRIMA1, PRKAG2, PRKCA, PRKCE, PRKCH, PRKCQ, PRKCZ, PRKG1, PRKN, PRKX, PRL, PRLHR, PRLR, PRR16, PRRG4, PRSS1, PRSS23, PRSS38, PRUNE2, PSAT1, PSKH2, PSMA6, PSMC5, PSMD6, PTDSS1, PTGER4, PTGFR, PTH2R, PTK2, PTN, PTP4A1, PTPN12, PTPRO, PTPRQ, PTPRT, PTPRU, PTPRZ1, PTTG2, PXYLP1, PYM1, QDPR, QKI, QPCT, R3HDM1, RAB20, RAB3C, RAB3GAP1, RAC1, RAD18, RAET1L, RALB, RALYL, RAN, RANBP6, RAP1GAP2, RAP2B, RARB, RASAL2, RASL11B, RAVER2, RBBP6, RBFOX1, RBM20, RBM33, RBM46, RBMS3, RCL1, RCN1, RDH14, REDIC1, REG3G, RELN, REPS1, RERGL, RETREG1, RFC3, RFK, RFTN2, RFX3, RFXANK, RGS10, RGS17, RGS2, RGS22, RGS3, RGS5, RGS7, RGS9, RHCG, RIMBP2, RIMS2, RIPK2, RIT2, RND3, RNF121, RNF130, RNF133, RNF144A, RNF144B, RNF145, RNF150, RNF17, RNF180, RNF217, RNGTT, RNLS, ROCK2, ROM1, ROPN1L, ROR1, ROR2, RORB, RP1, RPE65, RPL10L, RPL7, RPRM, RPS14, RPS20, RPS24, RPS27A, RPS6KA2, RPS8, RRAGC, RRS1, RTN1, RUNX1T1, RWDD3, RXFP2, RYR2, RYR3, S100Z, SAMD9, SAMSN1, SARAF, SASH1, SATL1, SCAMP1, SCCPDH, SCD, SCG2, SCHIP1, SCIN, SCN11A, SCN3A, SCN7A, SCN9A, SCP2D1, SCYL1, SDCBP, SDHAF3, SEC16B, SEC23A, SEC24D, SEC61B, SELENOP, SELPLG, SEMA3A, SEMA3C, SEMA3D, SEMA3E, SEMA4B, SERAC1, SERPINB10, SERPINB8, SETBP1, SF3B5, SFMBT2, SFT2D1, SFTPA1, SFXN4, SGCZ, SGIP1, SGK1, SGMS1, SGPP2, SH3BP4, SH3GL2, SH3PXD2A, SH3PXD2B, SHPRH, SHROOM1, SIM1, SIX4, SKAP2, SLC10A7, SLC12A2, SLC16A9, SLC17A5, SLC17A8, SLC1A1, SLC1A2, SLC22A3, SLC22A4, SLC24A3, SLC25A13, SLC25A24, SLC25A26, SLC25A43, SLC25A46, SLC25A47, SLC26A4, SLC29A3, SLC2A10, SLC30A8, SLC30A9, SLC35A1, SLC35B4, SLC35D4, SLC35F1, SLC35F2, SLC37A3, SLC38A4, SLC38A9, SLC39A11, SLC39A12, SLC44A3, SLC4A10, SLC5A12, SLC5A7, SLC6A1, SLC7A11, SLC7A13, SLC8A1, SLC9C1, SLCO1A2, SLCO3A1, SLCO4C1, SLIT2, SLIT3, SLITRK4, SLU7, SMAD1, SMAD2, SMAD6, SMAD9, SMAP1, SMARCA2, SMC5, SMCP, SMIM14, SMIM20, SMIM43, SMNDC1, SMOC2, SMPDL3A, SMYD3, SNAI2, SND1, SNTG1, SNTG2, SNX19, SNX24, SNX7, SORBS1, SORL1, SOS1, SOX11, SOX3, SOX6, SOX9, SP100, SP3, SPACA1, SPAG16, SPAG6, SPAM1, SPARC, SPARCL1, SPART, SPATA13, SPATA16, SPATA18, SPATA19, SPATS2L, SPCS3, SPDL1, SPECC1, SPEN, SPHK1, SPIDR, SPIN1, SPIN2B, SPINK6, SPOCK1, SPOPL, SPSB1, SPTBN1, SPTLC1, SPTSSA, SRBD1, SRC, SRD5A1, SREK1, SRFBP1, SSBP3, SSR1, SSR3, SSR4, SSTR1, SSU72, SSX2IP, ST18, ST3GAL1, ST3GAL4, ST3GAL5, ST6GAL2, ST6GALNAC3, ST7, ST8SIA4, STAB2, STAG2, STAP1, STARD3NL, STARD4, STARD6, STARD8, STC2, STEAP1, STEAP4, STK10, STK24, STK31, STK32A, STMN2, STOML3, STS, STX11, STX17, STXBP5, STXBP6, SUB1, SUDS3, SULT1B1, SV2B, SV2C, SWAP70, SYBU, SYK, SYNCRIP, SYNE1, SYNJ2, SYT1, SYT10, SYT16, SYTL4, SYTL5, TACC1, TAF4, TAFA4, TAGAP, TANC2, TARS1, TASP1, TAX1BP3, TBATA, TBC1D12, TBC1D5, TBC1D9, TBPL1, TBR1, TBX15, TBX18, TBX22, TBX5, TCEA1, TCEAL4, TCF4, TCF7L2, TCOF1, TEK, TEKT3, TENM2, TENM4, TENT4A, TERB2, TERF2IP, TES, TET2, TEX10, TEX13A, TFAM, TFAP2A, TFEC, TFPI, THRB, THSD7B, TIAM1, TIAM2, TIMM22, TJP2, TLL2, TLN2, TLR10, TMA16, TMC3, TMEFF1, TMEFF2, TMEM131L, TMEM132C, TMEM132D, TMEM161B, TMEM168, TMEM174, TMEM178B, TMEM200A, TMEM242, TMEM244, TMEM26, TMEM273, TMEM38B, TMEM40, TMEM64, TMEM67, TMEM68, TMEM72, TMEM74, TMX3, TNFAIP3, TNFAIP8, TNFRSF11A, TNFRSF11B, TNFSF15, TNIK, TNKS, TNS1, TOMM70, TOX, TPBG, TPD52, TPH2, TPK1, TPO, TPX2, TRAPPC1, TRAPPC12, TRAPPC13, TRAPPC2L, TRAPPC4, TRIM23, TRIM32, TRIO, TRIP12, TRIQK, TRMT11, TRMT9B, TRPA1, TRPC6, TRPM3, TRPV4, TRPV6, TRUB1, TSHZ2, TSHZ3, TSLIG3A, TSPAN11, TSPAN32, TSPAN9, TSPYL5, TSSK1B, TTC27, TTC3, TTC32, TTC8, TTLL5, TTN, TUBA3E, TVP23C, TXK, TXNDC5, TXNL1, TYW5, UBASH3B, UBE2D1, UBE2E2, UBE2E3, UBE2NL, UBE2V2, UBE3C, UBE3D, UBL3, UFD1, UGGT2, UGT2B15, UGT2B7, UGT8, UHRF2, UIMC1, ULBP1, ULK4, UMOD, UNC5C, UNC5CL, UNC5D, UNC80, UNC93A, UPP2, UROS, USH2A, USP1, USP31, USP5, USP6NL, UST, VAT1L, VAX1, VCAM1, VCX2, VCX3A, VEGFC, VEZT, VIM, VPS8, VSIG10, VSIG4, VSTM4, VTI1A, VWC2, VWC2L, VWDE, WAPL, WARS2, WASHC5, WBP1L, WDFY3, WDFY4, WDPCP, WDR11, WDR12, WDR44, WDSUB1, WHRN, WNT2, WNT5A, WRN, WWC2, XIAP, XIRP2, XKR4, XKR6, XKR9, XPNPEP1, XRCC2, YIPF6, YIPF7, YME1L1, YTHDC2, YTHDF3, ZAR1, ZBBX, ZBTB10, ZBTB18, ZBTB35, ZBTB4, ZBTB7C, ZC2HC1A, ZC3H15, ZCWPW2, ZDHHC14, ZDHHC15, ZDHHC21, ZEB1, ZFAT, ZFP36L2, ZFP64, ZFPM2, ZIC1, ZMAT4, ZMYND11, ZNF236, ZNF239, ZNF32, ZNF365, ZNF385B, ZNF385D, ZNF474, ZNF485, ZNF516, ZNF518B, ZNF519, ZNF521, ZNF532, ZNF608, ZNF618, ZNF622, ZNF644, ZNF648, ZNF664, ZNF697, ZNF704, ZNF737, ZNF800, ZNF804A, ZNF804B, ZP4, ZSWIM5, ZSWIM6

Column: can-24-3904_table_s3_suppst3.xlsx-dge_Atac-Unnamed_17
Genes (5): CNTROB, DHFR, HBG1, MEF2B, POC1B-GALNT4
